Paper: PMC9462884
Gene lists read by software from the paper's tables and supplementary files (Rummagene). Names were converted to human gene symbols, whatever the organism studied; row order is not kept.

Column: JCB_202107022_TableS1.xlsx-Combined_data-Unnamed_4
Caption: kindlin-2, were found in a list of proteins with a heavy-to-light ratio threshold ≥1.0 (**Table S1**)  Proteomic identification of tensin3 proximal proteins  Click here for additional data file
Genes (457): MCM6 LMNA TGFB1I1 PTPN1 SLC3A2 HSP90B1 COPG1 CAVIN1 EIF3A IARS1 NPEPPS P4HB HSPD1 RPL13 DDX39B SUGT1 XRCC5 ARCN1 ABCE1 GSDME CCT2 COPB1 SLC16A1 ARFGAP3 APEX1 PACSIN2 KIAA1217 VCL MRE11 CNDP2 DDX1 PCNA EZR CSTF2 CIAPIN1 PTBP1 RPL3 RPS4X COPB2 VCP SFPQ PSMC4 PDIA3 YWHAB PLIN3 VDAC2 RUVBL2 GLRX3 TRIM28 ATP5F1A NACA SYNCRIP CPNE3 PSMD1 PCCA RACK1 LPP GMPS RPS3A SNX1 CKAP4 LDHB MCCC1 TUBA4A PSMD3 AHNAK2 PXN TMEM33 ALMS1 PLEC SH3KBP1 SF1 TXNRD1 TLN2 WWOX AP2A1 PKM TIPRL IQGAP1 RPS3 STIP1 PRDX2 CRK HSPA9 FASN RPL22 RAPH1 SLC1A5 VARS1 VASP COPG2 MSH6 MRTFB SLC25A5 GAPDH CSDE1 RAI14 RANGAP1 EEF1G EFHD2 EIF3L PSMC5 UGDH TLN1 ENAH TIGAR PPA1 YWHAZ ACTN4 CNOT12 PALM2AKAP2 IFIT5 HSPB1 HSP90AB1 STAT1 MSH2 RPL23 PPFIBP1 HSPH1 PPM1G CNN3 RPS11 SND1 NASP PA2G4 NAP1L1 RUVBL1 NPM1 ASNS UBAP2L NIBAN2 MCM3 ZYX EPHA2 STAU1 ACTB FLNA NUP214 TWF1 PSMC6 MYO1B MTHFD1 AHCY TFRC USP15 LASP1 FUBP1 NUMB RPS2 EIF5 CTPS1 PGD GART USP14 FLNC RPSA CCT6A CKAP5 ACO1 EIF4B HCFC1 GSPT1 CDV3 CAPZB CBR1 TUBB6 CLTC ESYT1 ENO1 EPS15L1 PCBP1 EEF1A2 VCPIP1 PSMD11 CAT UBA1 RPL8 NSFL1C TRIM25 HSP90AA1 PSMD2 TUBB4A SF3B1 JMJD1C YARS1 CTTN KRT18 KEAP1 HNRNPD DHX9 CAD DPYSL4 EIF3H TUBA1A FSCN1 AHNAK ALDOA SNAP29 HSPA5 FHL1 TCP1 ERBIN PCMT1 OLA1 CCT7 CALD1 DNM1L ANXA6 EIF2S1 PALLD UTRN EEF2 CFL1 PAK2 NAP1L4 ATP1A1 DCTN1 MAGED2 MYH9 RPN1 GCN1 BLVRA ABCD3 HMGCS1 STK38 RPL5 G6PD NSDHL PDLIM4 STAM2 DBN1 VIM FEN1 ABI1 KDELR2 MCM7 IDH1 RTN4 SLC25A13 KANK2 CLIC1 YWHAE ATP5F1B ITGB1 TAGLN2 AARS1 LDHA RCC2 MCAM IFT74 CHORDC1 GFPT1 PARVA KPNA2 TUBA1C ZNF185 MAGEA4 DDOST RPS9 HSPA4 RPL15 EIF3B NUMBL HK1 SERPINH1 XRCC6 MAP4 PGK1 TJP1 RRM2 UNC45A PDLIM5 RARS1 DYNC1LI1 FHL2 IMPDH2 HNRNPF CNN2 KHSRP EIF4G2 PDHA1 PCBP2 DHX15 PRDX1 TXNL1 HNRNPK DDX6 TUBB4B EIF2AK2 HNRNPM LGALS1 DDX17 CCT4 CIP2A WARS1 GIGYF2 FDXR ARFGAP1 AP2B1 PAICS CLINT1 CD2AP G3BP1 AFDN CTNNA1 TARS1 EIF3F RPL7A EPRS1 GSDMD HDLBP TPM1 TNS3 SCRIB ANXA1 TPI1 PFKM MAPRE1 CCT8 KPNB1 EPB41L3 ADSL SRP54 PHB1 PRKDC GANAB SMC4 PYGB GDI2 RTCB ZC3HAV1 SSB ACLY EIF4G1 ANKRD17 NCAPG PSMC2 RPL9 RPL6 UBA2 FUS CUL4B DHRS2 FLNB TKT PSMC3 PSMD4 PDCD6IP PHGDH HNRNPA2B1 RANBP1 RPS8 ERCC6L PHB2 CORO1B FDPS KIF5B FERMT2 PEAK1 NHLRC2 AAK1 STRAP ATP6V1A TWF2 FARSB CORO1C MAP1B AHSA1 RBM12 DBNL PRMT1 HSPA8 NONO CCT5 JUP STAT3 TUBA3E USP5 IPO7 CTNND1 USP7 TYMS FKBP4 LARP1 RPL14 CRKL TUBB MCM4 DCP1A FXR1 ARPC2 RPL4 PGAM1 EEF1D EPB41L2 PTK2 BAG3 LIMCH1 CCT3 USP6NL DYNC1H1 YWHAQ ANXA5 EIF3D NUDC PDIA6 RANBP2 COPA RPL18A LIAS PHLDB1 HNRNPU PTPN11 ARF4 TUFM PUF60 EIF4A1 CANX PSMD6 TRIP6 MVP CAP1 CLIC4 ILK HDGF TNS1 CYFIP1 RPL7 SERBP1 DPYSL3 KRT2 XPO1 CAPZA1 DARS1 RAN ACTN1 TUBA1B NUCLEOLIN NAMPT DDX5 FAM91A1 MSN DPYSL2 PICALM PC EIF3M PRDX6 DNAJB1 SNRNP200 ACACA PDLIM7 EIF4A3 ELP4 SRP68 NPLOC4 EIF5B CSE1L
